Paper: PMC11875701
Source: Rummagene, which extracts columns of genes from supplementary tables. Genes are given as human symbols even where the study used another organism, and not in the table's order.

Column: 10-1055-s-0044-1793929.nxml-Table_1-Unnamed_0
Genes (5): C5, C6, C7, C4A, C3
